Paper: PMC9037372
Source: Rummagene, which extracts columns of genes from supplementary tables. Genes are given as human symbols even where the study used another organism, and not in the table's order.

Column: fonc-12-829230.nxml--Gene_name
Caption: of the ranked 66 genes were selected to build the SVM prediction model ( **Table 2**)  Basic information and expression of the 17 feature genesHIST2H2AA4H2BFSUQCRHLXCL2AC008269.1DMC1RAB6DKLHDC8BCA3APOL4HIST1H2AIANKARSGMS1CYP20A1HIST1H2BBSTK3CBWD1
Genes (16): ANKAR, APOL4, CA3, CYP20A1, DMC1, H2AC13, H2AC19, H2BC12L, H2BC3, KLHDC8B, RAB6D, SGMS1, STK3, UQCRHL, XCL2, ZNG1A
